Gene lists read by software from the paper's tables and supplementary files (Rummagene). Names were converted to human gene symbols, whatever the organism studied; row order is not kept.

Genes (12): AKT1, CDH1, ERBB2, FGFR1, FOXA1, GATA3, MAP2K4, MED12, PIK3CA, PTEN, TERT, TP53
Column: pas-42-1190-s002.docx-0-Gene
Caption: SUPPLEMENTARY MATERIAL

Genes (14): AGTR1, ERBB2, GRB7, MAPT, MED1, MED24, NOVA1, ORMDL3, PGAP3, PSMD3, RIPPLY3, SORCS1, TCAP, TPRG1
Column: pas-42-1190-s007.docx-0-Gene
Caption: SUPPLEMENTARY MATERIAL

Paper: PMC6110371
